Gene lists read by software from the paper's tables and supplementary files (Rummagene). Names were converted to human gene symbols, whatever the organism studied; row order is not kept.

Genes (6): ESR1, SCN9A, P2RY12, SCN11A, SCN10A, TAOK3
Column: 12871_2020_Article_949.nxml--Gene
Caption: five genes (ESR1, P2RY12, SCN11A, SCN9A, and TAOK3) by the logistic regression (see Table **4**)  Logistic regression analyses of associations between SNPs and risk of postoperative inadequate analgesiaESR1G/GP2RY12G/A-A/ASCN11AT/C-T/TSCN10ASCN9AT/G-T/TTAOK3T/C-C/C

Genes (18): TGFB1, DRD2, SCN9A, UGT2B7, ESR1, TRPV1, SCN10A, CACNA1E, CREB1, ADRB1, SCN11A, COMT, TAOK3, KCNJ6, ABCB1, P2RX7, OPRM1, P2RY12
Column: 12871_2020_949_MOESM2_ESM.docx-0-Gene
Caption: The distribution of the allele and genotype frequencies of the remaining **2**  Additional file 2: Table S1. Genotype and allele distributions of polymorphisms in patients with and without postoperative inadequate analgesia

Paper: PMC7003404
